Source: Rummagene, which extracts columns of genes from supplementary tables. Genes are given as human symbols even where the study used another organism, and not in the table's order.

Genes (266): NEFH, DGCR6, TGFBR3L, TOMM40, ADAM12, MMP24OS, ZNF529, CLEC4G, PDXDC1, SOX1, MOV10L1, ZNF814, P2RX6, PSPN, MRPL10, ZSCAN18, RTL6, PRNP, ARG2, GAS7, ADPRHL1, RET, PISD, BAIAP2, CALCA, HAP1, NPIPA9, CASKIN1, CORO7, RTN4RL1, ZNF66, ME3, KCNN1, NTN4, ABTB3, SUDS3, TTC39C, ATP2A3, GRIK5, KATNAL1, GRIN2A, VSTM2B, VN1R1, CACNA1B, PIK3R2, TOX3, NGB, FRMPD3, C2CD4C, ANKRD24, PLK5, ARMH4, P3H3, RBM11, PDE4C, GATC, ZFYVE27, ZNF335, PRPS1, TRMT2B, SLC16A2, ADRA1D, DOC2A, ARHGAP20, AKAP1, RSL1D1, DBP, PALM3, RALBP1, SLC47A1, DRG1, FKRP, DHPS, PRDM11, DAAM1, VPS51, PGK1, KCTD4, CLSTN3, RPA1, TUBGCP4, HECTD4, FAIM2, NOP9, PRDM15, CHAF1B, DCUN1D2, CLEC16A, LIPG, PRPF40B, DIRAS1, GRIPAP1, ALKBH6, LYPD5, TRAPPC6B, NOMO1, ASPG, IQSEC3, STOML1, ATL1, HIF1AN, IER2, ZGLP1, RIC8A, DYRK1B, NDRG4, MMP15, SYNGR4, ZFP91, KLHL42, TPSB2, AARS1, FAM110A, MYPOP, SLC38A8, COL6A1, USB1, SLC39A9, CCDC144A, CAMTA2, ESRP2, STARD5, TRIM72, RASL10A, RTTN, KREMEN1, POLR2A, THUMPD1, CITED1, NUDT21, ST8SIA1, GEMIN7, RPAP1, CPT1C, MEX3B, DGCR2, WSB2, NRG4, CSRNP2, ARIH1, EIF1AD, B4GALT6, PTGES3, CACNA1A, KCNMB4, ASIC1, TBCD, TANGO2, CDK5R1, XRRA1, KCNK15, RAC3, ZNF385C, PRKCG, ZSWIM3, ATG13, GLOD4, MAPT, ENDOV, BCL7A, GEMIN4, FJX1, ALOX12B, TP53RK, KLHL10, MAST1, HES7, AQP11, ALDH1A2, OR7D2, GFRA1, PTPRE, AKAP8, PABPC1L2A, CHGA, CACNB3, HSPH1, BBS4, LPIN2, GTPBP3, SHC2, B3GLCT, SRSF6, PHKB, TANC2, GDI1, HAPLN4, PNPLA3, GABARAPL1, RANGRF, KCNH6, MTRFR, TTLL1, PI4K2A, ADAD2, SLC7A6, MCTS2, ABCC8, TIMM22, SPTY2D1, SLC6A4, CNIH2, NF1, KDM8, LRRC4C, PLBD2, NUP93, PTPRT, PSMD7, CABP7, CELF6, TFF3, NALCN, KBTBD6, FRY, SNAP29, KCNB1, CCDC92, VSTM5, FAHD1, ADNP2, FGF14, TMEM63C, TUBB3, DGKE, LRRC37A, DDX25, MED9, AKAP10, RDH13, MLST8, ZNF263, DAGLA, KCTD14, SLC9A6, RTN2, NRIP1, PWWP3A, BICDL1, TCF20, API5, LIG3, GPR176, FTO, TMEM38A, CNTN1, CSNK1G2, MRPL42, RTL8C, TTPAL, RAPGEFL1, HAUS2, GPR162, BBC3, C19orf73, IGHMBP2, SYNDIG1, SCRT2, SIM2, SYT5, MAGEL2, DCLRE1A, CS, KCNA1, SYAP1, TMED8
Column: elife-70779-fig8-data2.xlsx-Raw_enrichment_results-Unnamed_669
Caption: of the adjusted p-value of each term. See also Figure 8—source data 1 and **Figure 8—source data 2**  Enrichment results of the genes in the consensus module (colored ‘turquoise’)

Genes (256): NEFH, TSPOAP1, ACLY, PABPC1L2B, PTHLH, PNPO, KCNA5, KCNB1, ACSL4, RACGAP1, KCNH4, FKBP11, KCNJ12, CCDC47, LRRC37B, CDIP1, SNAPC2, FBXO33, RAP1GAP2, CYP1A1, LRRC37A2, USP5, MEIS3, TMEM59L, ENTPD6, ALOXE3, PRDM4, FGF13, ASXL3, PLEKHD1, PGP, RRN3, DAAM1, CX3CL1, CST6, UNC13A, NDN, RIMS4, B4GAT1, MBTPS1, VAMP2, CACNA1A, AP1M1, SLC7A4, SLC2A14, CFAP20, OCEL1, RNF215, SHD, HSPH1, MMP24, FASN, ZNF556, VAC14, ZNF329, PEAK1, ATRNL1, GSPT1, SULT1A2, SENP3, PRR36, UNC119B, RHOT1, SNRPN, INSYN2A, ZNF222, SPRING1, SFRP5, ZSCAN22, LDOC1, PANX1, REXO1, YWHAH, PDZD9, MYH10, RTL6, EBF3, CLTCL1, PRMT7, HLCS, NUP50, ARHGDIA, LRRC57, VAPA, RRP7A, RAI1, EIF2S3B, MCAT, PLA2G15, TPBGL, BBS4, CDH22, EPB41L3, L3MBTL1, LRRC4C, EIF2AK4, RMI2, CKAP5, UBL4A, B3GLCT, C20orf203, KCNC1, DGCR2, NF1, NIN, INSC, RTN4RL1, TEX30, CABP7, TIGD7, GAS6, SLC23A2, PSMC4, ZNF567, B3GNT4, ZNHIT2, RAD51D, TRIM37, SERINC3, UBE2G1, PTGIS, USP22, KBTBD7, SRRM4, WIPF2, MIP, PIK3R2, MLST8, CLIP3, MADCAM1, TUBB8, GLG1, TMED8, ASIC2, CHIC1, PNMA8C, POU6F1, SEMA4G, FTCD, ZSWIM4, AP2A1, PANX2, SMARCD1, DCUN1D2, SLC37A1, ZNF772, LINGO3, RAI2, GLOD4, ZNF430, FAM110A, PDXDC1, SHC2, TPCN2, NPTX1, FDX2, TVP23A, RAB35, ARL17A, CCDC86, FARSA, HTR2A, ALG8, PRR14L, C2CD5, CYB561, OPA3, RPS6KA6, RDH11, NGB, TUBGCP4, PLK5, AKAIN1, TM6SF2, KCNJ14, SLC17A7, PTPRR, ZNF48, AMFR, P3H3, PRIM1, FLCN, PRKACA, TFE3, UBE2I, HSD17B12, MMP15, SIK2, RSPO4, FAIM2, FGF14, RAB3A, RORA, ZNF426, SCO1, MRM3, MEIOB, NEXMIF, CPEB1, TAOK3, OGFOD1, JKAMP, BRSK1, CDON, SRSF6, SPMIP5, CES5A, AMDHD1, API5, NETO1, NAALAD2, MOAP1, RASL10A, IGSF22, NYNRIN, MEAK7, SIM2, ARIH1, SBNO1, USP25, PRICKLE1, ZFP3, CCDC188, GOT2, SAMD15, FEN1, PRNP, AVPI1, ERC1, RPH3A, FBXW9, C19orf12, KL, CA11, BLOC1S3, ABR, DEDD2, MEX3B, TP53BP1, MYO5B, RPH3AL, RASGEF1A, CLPTM1, PPP1R12C, CRB3, DRP2, SIRT3, HCN4, CACNG7, CBLN1, TMEM179, RUSF1, NRIP1, SLC12A5, CABYR, SYT13
Column: elife-70779-fig8-data2.xlsx-Raw_enrichment_results-Unnamed_670
Caption: of the adjusted p-value of each term. See also Figure 8—source data 1 and **Figure 8—source data 2**  Enrichment results of the genes in the consensus module (colored ‘turquoise’)

Genes (260): LINGO1, VPS33A, DTX1, DYRK1A, SERGEF, ZFYVE27, GAS7, SEPTIN5, CCDC157, SLC29A2, ADAMTS10, SLC23A2, MBOAT7, DIAPH2, SART3, TGFBR3L, BUB1B, SGSM2, LRRC37A3, RHBDL3, PTPN5, ZNF407, GATC, AMFR, ABHD8, PTPRE, NLE1, PDE4A, THOC5, PGP, DEPDC5, TMED8, SEC14L6, GLS2, HSDL1, FXR2, TTLL12, BBS4, GLYR1, CD82, SIRAL2, YJEFN3, UBE2Z, EFNB2, SLC4A8, AP3B2, ZNRF1, PDE4C, CA12, INCENP, TMTC1, PGK1, TOM1, GNG7, PACSIN2, GINS3, GNB3, MED9, ZNF521, IFT38, CCNE1, MAP1A, GOLGA7B, VAMP1, TUBB4A, TIMM22, TLE6, SLC35C1, HSD17B12, RDH12, CHORDC1, LIG3, NOL4, HAS3, POLRMT, SLC35E1, TCERG1L, KLHL35, CCDC177, SUDS3, EPB41L3, NACC1, CSRNP2, REXO5, RACGAP1, NUDT21, NAPG, ZNF74, EEF2K, TMEM74B, SPPL3, ACE, BEAN1, XKR7, CPLX3, SLC8A2, ZNF562, MARK4, TMEM117, MRM3, TRHDE, CHODL, KCNH4, CLEC16A, BMERB1, CSNK1D, HEATR3, SLC7A6, SMARCD1, TOX2, ZNF584, PSMD13, ADGRL1, RLIM, ZNF549, ARF3, CDKL5, YPEL2, ENO2, API5, RNFT2, PITPNM3, DBNDD1, SAMD15, TAC3, SULT1A1, TMEM121B, NPIPA5, KLF16, RNPS1, SNPH, YWHAB, BCAT1, FRY, WNT3, ADPRM, USP35, PRR4, TMEM191C, ZNF780B, CSTPP1, ELK3, PALM3, SULF2, GAL3ST3, GSK3A, TBC1D22A, TNPO2, MTRF1, KRABD5, ABHD12B, MAP1S, RHOT1, GPR83, RPUSD4, KCNJ12, ZNF875, FDXACB1, GAS6, JKAMP, COASY, HSPA12A, SPNS2, CALB2, NPTN, SYNGR3, GFRA1, UBR7, LRRN4, SNN, PKNOX1, QPCTL, HCN4, RILP, ZNF382, ZNF544, USP10, DCX, HLCS, GABRB3, B4GALT5, CHAMP1, WDR4, KPTN, ANO1, TIMM8A, CFAP119, TOM1L2, FUT1, WNT5B, RTN1, G6PD, ATF5, VPS53, ATP6V0A1, M6PR, DENND6B, RAB3A, NUDT15, EPB41L1, PABPC1L2A, PTGIS, PKIG, PFAS, ZMYND11, FANCM, CLTCL1, LMTK3, AHSA1, CAPN1, KRT17, SKA1, LRRC37B, P2RX5, NBEA, PDZD7, ZNF473, TMEM200C, PNMA8A, CIT, CDH22, ZNF235, NSF, REXO1, ACTN1, SYT5, NOS2, TEX30, EFL1, SNRPN, RPTOR, NUP93, CCDC120, AFF2, ZSWIM4, ZNF239, BAIAP3, PPP1R37, C11orf58, MANSC1, NECAB3, UBE2S, MTMR4, ZNF493, KLHL26, ZNF526, PRPF19, HES7, SCARB1, USP25, HAUS2, FSD1, MAFG, RTL9, STXBP6, CIAPIN1, CEP170B, MADCAM1, HCN2, B3GLCT
Column: elife-70779-fig8-data2.xlsx-Raw_enrichment_results-Unnamed_671
Caption: of the adjusted p-value of each term. See also Figure 8—source data 1 and **Figure 8—source data 2**  Enrichment results of the genes in the consensus module (colored ‘turquoise’)

Genes (260): TNFSF9, DOC2B, CILP2, TLE5, MYPOP, KIAA0513, SCO1, AHNAK2, FKBP1A, RAI1, RETREG3, KCNC3, C17orf75, SHANK2, TUBA8, ABCA3, HCN2, RHBDL3, SF3B2, NAB2, NPAS4, ABAT, PIWIL4, TRIM9, CDK17, PDXK, ZNF267, NOS2, OGFOD1, DISP2, PALM3, PHLPP2, CACNA1A, LAMP5, CACNG5, CERK, PPP6R1, DYRK1A, KIF3B, CD82, PIANP, ZNF628, KIAA0753, PIN1, NIP7, TIMM22, ADGRL1, MDGA2, DENR, SLC8A3, KRAS, EIF3C, FITM2, ZNF541, PDZD8, SPRING1, BICDL1, NPTN, ATXN7L3B, FBXL14, CKMT1B, ZFP1, CABP1, PTPRM, GNAL, EBF3, RTBDN, CDS2, CORO1C, TMEM200C, GOT2, MED26, SULT2B1, CIAPIN1, GEMIN4, MYBBP1A, TTLL1, MAB21L1, STOML1, COCH, FOXK2, CMTM1, SAMD15, PKNOX1, ACVR1B, CRK, NLRP2, ALKBH1, ZNF875, DRD2, CABP7, SFXN3, TRIM37, DDA1, BORCS5, CDKN2D, TFF3, NCR3LG1, SPMIP5, PHOSPHO1, AP2B1, CPEB1, DHDH, EFNB2, ZNF324B, MAP6, NLRC3, TSHZ3, POU6F1, MANSC1, OR7D2, SIX4, POLR3E, NCAM2, CAPRIN2, RBP5, CHM, NLE1, TMEM62, NAP1L2, SPTY2D1, SLC35E4, EFNB3, DCLK1, BMERB1, PTGES3, PKP3, GALNT16, GSS, DUS1L, BCAS4, CA4, ARHGDIA, NARS2, TTC5, KCNH6, RTN1, HSD17B12, PTGR3, GABARAPL1, SAMM50, TAFA5, NTHL1, LETMD1, MPND, KL, GID4, DIRAS1, ASIC1, AHSA1, MAP3K10, PRMT7, POLRMT, DIP2C, INSL3, CRTC1, SNURF, TIGD3, CAMKK1, VSTM5, TOMM34, IL13RA2, GABRA5, RPA1, MNT, GDAP1L1, COASY, WDR45, MAPRE2, RS1, HERC1, CSNK1G2, IKBKG, INTS5, ZNF233, ZDHHC15, CD276, PCDH19, ARMCX3, TRPC5, DCC, HRK, SHANK3, UBE2L3, ACP2, FNDC3A, KLF16, ZNF91, NLK, VAMP2, WNT3, NUDT21, VWA8, RANGRF, ASPDH, ZDHHC13, NELL2, SCARB1, TXNDC11, NDRG4, TMEM132A, BRI3BP, ULK3, WNT10B, RPRML, KCNK15, FGF22, BTBD1, CHAMP1, UNC79, SRRM4, OR13A1, NKPD1, USP5, MLX, KPTN, NDRG3, NIPSNAP1, SEPTIN5, SSBP4, IDS, LDAF1, POLR2C, TAF4B, YWHAH, PPP2R2D, ACTN1, SFRP5, HAP1, ADAD2, RNPS1, GSK3A, RNF215, CIC, CRY2, SCARF2, FRY, FOSB, SNAPC2, KCNB1, NALF1, PPIP5K1, SRPRA, ZNF132, FBXL19, MAP2K4, TSPAN18, ZNF569, ARVCF, IDH3A, C12orf43, CRTAC1, UNKL, RMI2, SPATA2, PNMA8B, ABCC1, RPGRIP1L, RASD2, ZNF416
Column: elife-70779-fig8-data2.xlsx-Raw_enrichment_results-Unnamed_672
Caption: of the adjusted p-value of each term. See also Figure 8—source data 1 and **Figure 8—source data 2**  Enrichment results of the genes in the consensus module (colored ‘turquoise’)

Genes (257): PANX1, KLHL13, ALOX15, RTN4RL1, INSYN1, DGKH, PRDM11, CIT, YPEL1, U2AF1, FAM219B, PELI3, BTBD2, HUNK, GABRB3, CYP1A1, AHSA1, ZNF324, BAHD1, ANKRD27, CCDC62, NRXN3, PTGIS, GALNT16, SLC25A45, MCAT, PARP2, PSMD11, NBEA, JAG2, APPBP2, SLC39A9, RAB35, NALF1, NELL1, MAPK1, ALKBH1, RETREG3, STX1B, PBX4, KL, ZC3H7A, MBD2, VAT1L, RTN2, FOXRED1, ZIK1, DENND5B, GNB1L, B3GALT5, KCNJ11, PDYN, CABP7, C19orf73, DDN, CCNF, DACT3, ZSCAN29, TP53I11, ZNF569, PKD1, TMEM97, UBE2S, EPS8L1, CSRNP2, NXPH3, TMEM59L, ACLY, ARMCX2, LARP4B, HOMER3, RASL10B, CCDC106, TUBG1, CREBL2, PARVB, ZNF675, GOT2, APP, OSBPL8, P2RX6, PALM, LRTM2, RPRML, TP53TG3D, KCNS1, TANGO2, CKMT1B, RNFT2, GID4, LOC122526780, CLCN7, DGAT2, ZW10, HTR2C, RIMS4, REX1BD, RAB40B, ABR, SNN, CDR2, TMEM185A, WFDC1, GNG2, GOLGA7B, FUT1, LRRC4B, VPS53, ZSWIM9, ADNP, GSE1, MADD, NLK, TAMALIN, CARM1, INPP5J, MLX, SLC43A2, DKC1, TM6SF1, TTC9B, RANGRF, RAB12, ZNF821, HSPA12A, TM7SF3, IGFL4, RGS9, ARL2BP, SRC, RBFA, STRC, DNAAF2, CNNM1, CSNK1G1, MOV10L1, SLC38A1, CCDC157, SLC4A8, ABCC1, FARSA, SLX4, SYP, ENO2, NDEL1, TMED6, SMPD3, OTUB2, TMEM186, MAST3, FGF22, DCLK1, ZNF559-ZNF177, NAPA, AACS, NAP1L3, SPPL3, TMEM191B, UQCC1, CTXN1, TTPAL, CDH8, SLC35E4, SDR9C7, PAK5, ASMTL, IGSF22, SLC38A6, DNAJA4, SESN3, NOMO3, GATD3, SHFL, CACUL1, FASN, CAMKK2, EIF2S3B, AP2B1, CHIC1, KRTAP5-7, KAZALD1, DOK4, DRG2, AP3B2, BOLA2, BCAS4, ZNF570, ABCA3, NXPH4, SMARCD1, MAPK8IP1, CD276, CMTM4, GARIN5A, NECAB3, MAP1S, ZNF229, CCNA1, SIRPB1, PACS1, CHGB, CD6, TMEM38A, MCOLN1, TTC9, KPNB1, INO80C, CLSTN3, TAFA5, CELF5, STRN3, UBXN6, ZNF554, UBE3B, KCNAB3, IRS2, CDADC1, ELAC2, TENM4, RAP1GAP2, CD82, SLC37A1, ZSWIM4, SYN3, FBXW8, BORCS5, TCERG1L, PAFAH1B3, ATP2A3, PPEF1, KCTD1, APAF1, CHMP1B, NOTUM, DPYSL4, AKAP8, ADPRM, TTC5, SERINC3, FTO, KCTD17, LRRC56, BRI3BP, GLOD4, GABRG3, WASHC2C, CHD3, PTMS, PTPRM, PNMA3, MAGEE1, SMG8, OGFOD1, CSTF2, BLOC1S3, PSMD12, LRRN4CL
Column: elife-70779-fig8-data2.xlsx-Raw_enrichment_results-Unnamed_673
Caption: of the adjusted p-value of each term. See also Figure 8—source data 1 and **Figure 8—source data 2**  Enrichment results of the genes in the consensus module (colored ‘turquoise’)

Genes (251): CCNP, ZNF556, SLC2A14, ARHGEF7, DUS1L, GABRA5, SIRT4, ZFP90, SEL1L, CNTN5, CCDC157, PLEKHD1, ZNF562, PRDM11, MIS18A, TDRD12, STK32C, ANO5, NPIPA7, KLHDC2, FBXW8, VPS35, RIMS4, CDKN1B, SNAP25, NDEL1, TULP2, LMAN1L, RILP, FAM117A, AACS, SOHLH2, DPH1, DGCR6, KCNAB3, KATNB1, FLRT2, TUBGCP4, POU6F1, MAP1LC3A, ZSCAN2, MAP2K4, GPR162, ZNF682, RTL6, CELF1, SERINC3, AZU1, CCNF, CACNA1C, HES7, GATD3, NAB2, SYT13, TEDC2, PANX2, TMC2, ZNRF1, RBP5, PMM2, ZCCHC3, ADAMTS10, CA7, AP3D1, TMEM143, AMIGO2, TMEM132C, ISLR2, ALKBH5, CKMT1A, MED21, CREBL2, CACNG5, CAMKK2, ZSWIM9, CDYL2, RALBP1, UBE2G1, SLC25A42, RCVRN, HOMER2, GIT2, GOT1, CFAP410, CRTAC1, ZDHHC24, GGNBP2, COX10, AP1M1, TMEM97, MAPK1, YPEL2, KLC2, RTL10, VMA12, MEAK7, VWCE, GNAO1, ZNF668, WDR44, GEMIN4, PPP2R2D, MAP3K9, BMP2, LARGE1, NR4A1, WDR37, DRG2, CFAP20, SULT1A4, CSNK1D, RSL1D1, WIZ, WNT11, PRH1, CDH8, PPP1R3F, PDHA1, TUBA1B, LETMD1, OCEL1, ABCB9, KCNN1, PPFIA3, FAM133A, R3HDM2, TESC, ATRX, AGAP4, LMNTD2, ZNF180, NEXMIF, CDH2, SLC25A15, P2RX5, ZNF530, DGKZ, ARSG, TBKBP1, ALKBH1, SYS1, RASL10B, PTPN5, PTGES3L, CDK5R1, SIRPA, FIGNL2, BEAN1, EIF3A, STRN4, FZR1, ZNF570, KPNB1, TXNDC16, CCDC32, BICDL1, PIF1, C16orf95, RETREG3, EPN1, PKNOX1, ALG12, TLK2, B4GALT5, RPP25, MED31, PARP2, SPAG4, WDR7, SCYL1, TIPE1, ENOX1, HS3ST2, CRABP1, BTRC, PALM, ADNP, NUP93, CADM1, MPP1, RAD23A, NOB1, ADCY9, PRDM15, PPP1R12C, CRK, OPA3, PRR36, ANKS1B, BEX5, SLC39A6, BSCL2, TUBG1, PNMA6A, OSBP2, NNAT, KRTAP5-8, TIRAP, PIK3R2, CASKIN1, KLHL33, TMPRSS6, KPNA3, PPM1F, AMN1, ADAMTS5, PALM3, TRMT2B, PPP5C, YIPF2, ATP9A, CDC50B, SEC14L6, MAB21L1, CCDC188, PPP4R4, PDZD8, INSYN1, APBA2, PRR19, YWHAB, AFG3L2, TSPAN18, CDKN2D, HSFX1, C2CD4C, KLHL26, EIF4ENIF1, TBCD, GPR83, SHROOM2, MRM3, CIAPIN1, MAPK8IP3, NUDT14, RAB12, ZNF385C, ZNF681, MARK4, ABCC8, GLTPD2, SYT1, KLK5, TXNDC11, SLC39A9, SIN3B, AP4S1, TTLL12, LRRC4B, RNF34, ANKRD42
Column: elife-70779-fig8-data2.xlsx-Raw_enrichment_results-Unnamed_674
Caption: of the adjusted p-value of each term. See also Figure 8—source data 1 and **Figure 8—source data 2**  Enrichment results of the genes in the consensus module (colored ‘turquoise’)

Genes (257): CCDC177, RAB35, SLC35E1, DEPDC5, CPLX3, KRT86, MLST8, HS3ST3B1, MYH10, TMSB15A, ORC6, NRSN2, TIAM1, TIMM29, SYTL2, RBM12, SPNS2, PNMA8C, NUDT11, TBC1D24, BABAM1, PRPH, DHDH, KIRREL3, MOCS3, USP31, PITPNM2, SNAPC2, PRR4, ZNF426, NUP50, ZDHHC13, ZFP1, KLHL42, FASN, MTHFD1, CD99L2, SLC32A1, SLC37A1, TUNAR, CHRM4, VSTM2B, GATC, MINK1, GNAZ, GPR137C, SCAF1, ZNF280B, CCNA1, PLEKHD1, SHFL, RNF215, GLOD4, KRTAP5-9, ZNF667, RUNDC1, EXOSC6, PANX2, FOSB, KCNH4, WDR76, BRSK1, DGCR2, TMEM132E, KDM2B, BTBD1, B4GALT6, RPS6KA6, TRPC6, ZNF134, ST8SIA3, SLC4A8, MADCAM1, CAMKK1, RASSF7, GNG3, ACVR1B, PIGT, MMP24, KAT7, TUBG2, KBTBD7, FBXO21, PRSS36, TMEM132B, ZSCAN5B, NOP56, PLD3, SHISA9, FKRP, TMC2, PRKACA, GPR19, GGNBP2, TRIM69, ZNF592, ZPR1, COG1, FOXJ2, HAPSTR1, AIRE, CNNM1, SNX32, CYP24A1, CSNK2A2, ZCCHC12, BTBD6, SP6, TMEM145, MNT, TUBG1, ARL2BP, GAS7, CACUL1, GSPT1, MISP, FKBP4, ADCYAP1, ISM1, SLC35E4, NXPH4, MSL3, CHUK, ATP2A2, NPIPB12, TESC, MED16, TOMM34, LINGO3, SYT13, PDCD7, BCAS4, SIPA1L1, ZNF726, DHX40, FANCF, TOMM40, PDXP, TIMM22, DMWD, BICD1, CACNG4, KBTBD4, PWWP2B, CHRNA5, RTN4R, DCLK1, RPA1, CTSF, C17orf100, NPIPA9, SIPA1L3, SUMO3, CENPN, CORO7, GPRIN2, PKIG, FAHD1, POLR2C, SARM1, YWHAB, PIP4P1, FAM234B, KCNC1, FOXK2, CRY2, PPM1F, CDH3, NSMCE3, CES4A, BRCC3, SBF1, DPYSL4, YIPF2, P3H3, CLSTN3, PNMA6F, ARVCF, COL2A1, SULT4A1, VCPKMT, MED26, SOX1, PFKP, RILP, ALKBH5, NACC1, URB1, RALBP1, TINCR, MFSD12, PIWIL4, DLG2, MAST3, PPFIA2, TMEM143, TANC2, CEP76, CMTM1, GLT1D1, CSRNP2, NCAN, STOML1, GVQW3, ACACA, MOCOS, TBKBP1, FBXO31, DPCD, CYP1A1, DLEU7, TOM1, ZNF57, BEAN1, SH3KBP1, SYNGR4, KLK5, PFAS, RAB3A, GNG7, ASIC2, LRRC10B, GABRG3, GRK5, ATRX, INHBE, PCDH19, TP53BP1, TEDC2, KLK10, TVP23B, CNIH2, SERP2, GPATCH1, DRG1, DDA1, MMP15, ALOXE3, SCAMP5, INSM2, BLTP3B, AMFR, GCHFR, VAPA, CRTC1, PDXK, GLA, TEX29, RNF34, TRIB3, DBP, USP10, KLHL33, GALC, TMX4, TP53I11, SOHLH2
Column: elife-70779-fig8-data2.xlsx-Raw_enrichment_results-Unnamed_675
Caption: of the adjusted p-value of each term. See also Figure 8—source data 1 and **Figure 8—source data 2**  Enrichment results of the genes in the consensus module (colored ‘turquoise’)

Genes (258): TRIM69, RIT2, B4GAT1, RANGRF, LZTS3, TADA2A, MAPK8IP1, ITGA3, KCNK15, C14orf132, LRP3, MYBBP1A, TRMT2B, HES7, PAFAH1B1, ATP6V0A1, CTXN1, KIAA0513, VAPA, FOXK2, CCDC177, SYNGR4, LMAN1L, DLGAP4, CA4, HSD11B1L, IL11, CCDC188, SOHLH2, TMPRSS9, DEAF1, NKRF, TRIB3, YBX2, KISS1R, TIMM29, CLTCL1, ST3GAL2, KCNG1, ADARB1, SLC9A5, VAT1, BCR, FAM180B, PIK3R2, PITRM1, UNC119, PIN1, EIF3A, GNB3, GINS3, ITFG2, LDAF1, CYB561, SLC6A15, FBXO22, CBLN4, TMEM132E, ATP6V0C, CRIP2, KCNS1, MANSC1, MAP2K1, GOT1, DPF1, PGRMC1, SBNO1, THUMPD1, ZNF286A, GPN3, KPNA2, SCARF2, ACTR6, PIP4P1, KRT8, CHMP1B, SSBP4, CYP1A1, CCNA1, NUDT21, ASXL3, SESN3, ENTREP2, DCUN1D2, JPH3, TRIM72, ATP2B3, SPATA7, SLC35C1, GATC, DNAJA3, NELL1, ZNF154, CTSA, LIN7B, CHRNA3, SYNGR3, PAK5, PARN, ADGRL1, BRMS1L, TOMM34, YWHAH, CMIP, CCR10, PRMT1, ZNF830, TMEM132D, MRTFB, TLE5, RAB37, GTPBP3, MRPL10, SPTBN4, INPP5F, SIN3B, SORD, ZNF219, KATNB1, SYTL2, RTN4RL1, PPP2R1A, GRP, ZSWIM4, TUBG2, CDKL1, RAB40B, SCO1, LPIN2, PFKM, GRIN2A, CA11, GNPNAT1, SLC2A3, ZSCAN5A, UNC119B, TMEM38A, SYNJ1, CEP126, EIF4ENIF1, INPP5A, CWF19L1, SLC25A15, THOP1, NOP56, SERGEF, DHRS11, ZNF470, DNM1L, PGP, AMBRA1, HDIP1, TTC9C, ALPK3, MRM3, PNMA8B, PRDM11, MAP1A, NOVA2, SVIP, RNASEH2B, MAGED4B, RPA1, PNPO, MEGF8, RNF121, C19orf12, RHOF, SACK1G, ANGPTL6, SMARCA4, SRXN1, RPS6KA6, TAMALIN, SEH1L, RPP25, ZNF280B, PLPPR3, R3HDM2, CMTM1, HCN2, VSTM2B, RHOV, CRK, SUGP2, TMEM132C, HUNK, ARMCX5, DOK4, OPA3, PIP5K1C, RASD2, SYT15, SLC35E4, TTC8, NPAS1, GATD3, FGF8, ZBTB25, SAMM50, BEX5, MAZ, ADAT1, ME3, CFAP410, C17orf107, GRIN2B, TBC1D24, CLPTM1, ANKRD54, KSR2, PHLDB3, EARS2, SPATS2, FAM234B, PNMA3, CHRNA7, MAPK8IP2, PPP1R16B, MARS1, ATP2A3, GAS7, FBXO21, TTC19, TAFA5, HAPLN4, WDR4, SCN8A, EIF1AX, MTRF1, GDE1, CYTH2, CAPN5, SYT7, TVP23B, C11orf68, SOX1, SBF1, RAB39B, CCDC87, KLK7, DDA1, ZFYVE1, RSPH14, KCNJ1, PTHLH, ADNP, TM6SF1, ERICH6B, TASP1, FAM90A1, SPAG4, FRMPD4, STK32C, CHTF8, ZNF711, FXYD6, SLC8A3
Column: elife-70779-fig8-data2.xlsx-Raw_enrichment_results-Unnamed_676
Caption: of the adjusted p-value of each term. See also Figure 8—source data 1 and **Figure 8—source data 2**  Enrichment results of the genes in the consensus module (colored ‘turquoise’)

Genes (257): NOL4, AKAP5, ANO5, CCDC91, H4C16, TOP1, GSE1, SORD, KBTBD6, GPR19, SUPT16H, ALDOC, KCNH3, GOLGA8H, MIS18A, MED6, PALM3, ZNF843, TEDC1, PCDH19, ATP6V0C, BBC3, CCNA1, PIGT, AIRE, SGSM1, RIMBP2, BIRC2, PPIP5K1, GNPTAB, DGKZ, CCDC34, UBE2G1, TIMM22, ACOT8, GRIN2D, SP6, GPR173, CCR10, FOXJ2, SGSM2, GSG1, TACC2, SLC16A8, TM6SF2, CELF5, LMTK3, RNMT, SACK1G, WNT8B, NETO2, CSNK2A1, RAD51D, SPINT2, CHUK, PNCK, GPI, ASB8, ALG12, DDX55, BTBD3, STRN4, GTPBP3, KATNB1, DOK6, KCTD2, ADGRA1, ZNF219, MAP2K4, UBE2S, SLC12A5, EPS8L2, SYT13, SCN4B, TTC19, UNC119B, REXO5, MOCS3, GRK5, GOT2, DLGAP1, NAALAD2, SSTR1, B9D1, RNPS1, SPPL3, MLLT1, DDRGK1, LTBP4, F7, FIGNL2, PDE4C, NDUFAF5, POLRMT, CHAC1, KBTBD7, TEKT5, PTPN20, UTP4, MATK, NDRG3, ACVR1B, AKR1E2, IGFL4, PRR15L, PDK2, PDE4A, OSBP2, NTHL1, NOMO1, ADPRM, LMAN1L, BCL7A, INHBC, SHANK3, PHF20, FAM216A, TLK2, DUOX2, C19orf12, VAC14, FUT1, ZNF671, RFC5, BCR, ZNF556, PRRT2, NEURL4, UBFD1, CNFN, C19orf73, PRPS2, SMIM17, NR4A1, RAB3D, SCAMP5, CNTN5, ELAVL1, RILP, RIMS4, CAMTA2, NPM3, GSKIP, SLC8A3, DUSP14, DAGLA, GGN, INTS6, ANGPTL6, HDX, ME3, ELL, PKNOX1, NKPD1, SIAH3, DNAJC28, ZNF667, NRIP2, ARSG, ALOX15, ZSCAN2, TMEM266, CNTNAP1, USB1, RTL6, PAK1, CNKSR2, USP5, ATG13, MAPK8IP2, GPRASP1, PWWP2B, DET1, KCNN4, P2RX5, SEPTIN5, CDT1, POLR2E, CPLX3, MAP1S, YARS2, VAMP2, SPTBN2, RIOX1, CPT1C, CDH8, PARN, PDPK1, MYH10, BMP4, CDIP1, DMWD, ATL1, DEPDC5, RETREG3, NTS, TBCD, TTC8, TMEM35A, RAE1, NBR1, TDP1, UPF3B, C1QTNF4, ACE, VWA8, KRT18, PISD, RASGRF1, RSPH14, KLK10, LDHC, SLC25A42, SLX9, FMN1, CMTM4, MPPE1, CCDC144A, GLT1D1, RTN4RL1, THUMPD1, TMSB15A, NOS1, SLC29A2, OCEL1, ZNF610, TMEM223, VAT1L, ZNF554, RNF113A, ZWILCH, GAS6, CRY2, KLHL22, HSD11B2, SETBP1, FAM222B, TSGA10IP, LZTS3, CRYM, M6PR, AP1M1, RTN4R, CDH13, PDE2A, KIF5A, AZU1, RBFOX2, SCRT2, RFPL2, ATP9A, OGFOD1, CCNE1, CBLN4, PCBP3, LIG3, NAPG
Column: elife-70779-fig8-data2.xlsx-Raw_enrichment_results-Unnamed_677
Caption: of the adjusted p-value of each term. See also Figure 8—source data 1 and **Figure 8—source data 2**  Enrichment results of the genes in the consensus module (colored ‘turquoise’)

Genes (259): MMP17, CDYL2, CCDC92, PDXDC1, SCARF2, ARMCX5, SLC25A15, MAPRE2, CFAP410, PARPBP, PDZD4, PHLDB3, ABHD8, TMTC1, ZNF778, MYPOP, RAB22A, TAOK3, CCL3, NOMO1, MED16, PKP2, BORCS8, VRK1, SAMD14, LYPD5, CBLN2, CDKN1B, SEZ6L2, TOP6BL, SLC30A4, ACOT4, ATP6V0D1, PEAK1, SLC5A3, CATSPERG, NECAB2, SEC23A, NAALAD2, ZNF181, MAP2K4, FANCF, CKAP5, SPNS2, KCNH6, LCTL, NUP50, PDGFD, KBTBD7, AKAIN1, MAP1S, ABCA3, SLC47A1, FEN1, KCNG1, IGLON5, RAD51D, TNK1, KRABD5, ABR, DGKH, ZG16B, PCSK2, GATD1, SHANK3, TMED3, TP53AIP1, FZR1, NUMBL, PRR14L, GRK3, FOXRED2, RAE1, RYR1, CBARP, CALB2, EEF2K, TBC1D3L, CWF19L1, CUX2, PLD6, AQP11, SLC25A23, CHP1, DCTN5, ELAVL3, RPA1, TSPYL2, SRC, WDR76, FAM110A, PLCXD1, RNF112, PLEKHA1, TRMT2B, MNT, TAMALIN, CHRM1, YJEFN3, GLYR1, ARHGEF17, CENPV, PKD1, BECN1, RHNO1, SYT15B, GPRASP2, NUP93, RAB2B, DLGAP1, YIPF2, SPTY2D1, ZNF57, CYTH2, REM2, ESCO1, CPLX3, SPTB, CDH8, SUCLA2, SCN2B, LHB, SPRYD3, ZFP28, PTPRT, ICAM5, B3GNT4, TVP23A, PLPPR2, GAS7, C1GALT1C1, AP2A1, DLGAP4, CHAMP1, SGSM2, ZFP3, CMTM4, KNDC1, ITFG1, GCH1, ZNF711, DUSP3, EIF1AD, PCBP3, PI4KA, CCDC184, ADAMTS10, FGF22, TUBG1, PRPF40B, MMP15, USB1, SSBP4, HOMER3, METTL15, TMEM272, ZNF528, TSHZ3, PDPK1, EPB41L3, SCRT2, VPREB3, GNAL, CALM1, KSR2, SOCS7, FBXO31, INPP5A, SMPX, CHP2, KITLG, MESP1, CCNE1, MOV10L1, TRPC6, ZBTB7A, SULT2B1, HIF1AN, REXO5, EPS15L1, INPP5F, LDAF1, TUBGCP5, SYAP1, KCNJ4, WBP11, ZNF587B, MAPK8IP1, ACVR1B, PRR15L, ENO2, NPAS4, BABAM1, CHRM5, CHORDC1, CCDC106, RRP1B, NIP7, ZSWIM3, YWHAB, COL6A1, CYB561, GNAZ, ADAM21, FKRP, YWHAH, COX10, SPPL3, AFG3L2, NECAP1, DNAAF9, ARVCF, PPFIA3, CA7, TIMM8A, MEIS3, NIN, CNTNAP1, TMEM132D, GLTPD2, KCNIP2, URB1, SYN3, ARMC7, FBXO22, SLC35C1, RHOXF1, FAM222B, ZNF835, AKR1C1, NFE2L1, WFDC2, PNMA8B, CHRNA7, MACROD2, RTN4RL2, ALPK3, CAMKK2, GRIN2B, BLOC1S3, AFG2B, AMBRA1, SSTR2, ULK3, RAB3A, TDP1, INHBE, PFAS, PRKACA, CAMKK1, CDH22, KRT86, DCUN1D2, GABARAPL1, TTC9, PIP4K2C, FLOT2, ARK2N, SUPT16H
Column: elife-70779-fig8-data2.xlsx-Raw_enrichment_results-Unnamed_678
Caption: of the adjusted p-value of each term. See also Figure 8—source data 1 and **Figure 8—source data 2**  Enrichment results of the genes in the consensus module (colored ‘turquoise’)

Genes (264): DET1, KIF21A, NDRG3, DHRS13, ACE, MPP3, SNAP29, PANX2, CEND1, TM6SF2, VAT1, MAP3K9, PI4KA, NCAN, FAM90A1, PEAK1, RAP1GAP2, INO80C, CPNE7, MED6, SCO1, CHM, RANGRF, SLC2A11, MINK1, DNASE1L1, ZNF814, AP2B1, PWWP3A, NETO1, NPTXR, GPRASP3, LIN7B, BFSP1, CEP76, ULK3, ABHD12B, CCR10, FTCD, NPAS1, MYBBP1A, MFSD12, ZNF223, MAGEL2, SEMA4G, BEAN1, BRAP, CEP126, CLEC16A, RILP, PPP1R9B, ARMH3, WDHD1, NUP88, GGN, TSPAN9, SVIP, MARS1, CSTPP1, ZGLP1, TAMALIN, FGD1, MISP, PDXK, VWA8, ARMCX1, KCNS1, LDAF1, RAB22A, CAPN12, SLC35D4, EDN3, RGS9, ZNF470, TRAPPC6B, WNT8B, AKAP11, UBE2Z, GRIA4, PHKB, KCTD14, MMP15, NT5DC3, ELAVL3, CTCF, PIN1, EIF2S3, BCR, CRB3, SOCS7, DPH1, YPEL4, RTN3, RTN4R, CREB3L3, ANKRD27, ELAC2, RBP5, ABAT, IGFBP6, TLCD3B, PTGES3L, JPH3, CHMP1B, VPS33A, CRY2, COG1, CALM3, RAB2B, PEG3, SRSF6, AKR1C2, RFC5, CDC25B, INCENP, RFPL2, ADGRA1, ALG12, DCAF12L2, SUMO3, MPZL3, ZG16B, ELFN2, EPN1, TBC1D24, ELL, FAM24B, GFOD2, INSL3, H4C16, BCL11B, PTPN5, PTPRO, EGLN2, MNT, RPP25, ASMTL, SYNJ1, MAPK8, FLYWCH1, ACOT8, CCDC144A, GPRASP1, GRB2, MTRF1, FAM168A, ARHGEF25, SLC38A8, ATRN, CYP24A1, NOMO3, GLA, CX3CL1, RIMBP2, TMEM255A, RTF1, FAM234B, LRRC36, POLR3E, TIMM29, ULK1, ATG13, R3HDM4, NNAT, VAPB, NOVA2, SYT12, TSHZ3, ARHGAP32, DGKZ, TACC2, AKAP10, MINAR1, AAGAB, CACNB3, NFE2L1, KRT81, CFAP20, DEPDC5, CDH22, TERF2, ZNF267, ZNF653, NLGN2, PDXDC1, GGNBP2, L1CAM, FAIM2, DPP3, ARHGAP28, EIF2S3B, ARK2C, KPTN, PARP2, TTC7B, GPX2, MARK4, EPOP, FXYD7, SCG5, ZNF28, PSMD7, MESP2, FLRT3, NLE1, TTC19, PSMC1, ATP2B1, IDH3A, GAS6, EPB41L3, SLC12A6, VSTM5, CHORDC1, ZNF77, SLC35E1, TOX4, ATP2A3, CHAF1B, SEZ6L, PPP1R3E, TRIM69, ARSL, SEZ6, VSIG10L, PCNT, ZNF575, SUDS3, RSPO4, NR4A1, ADGRL1, RBBP7, CTXN2, CST6, ATF5, TLE6, RRAD, MED9, KCNA4, CAPRIN2, PRKCB, PBX4, LMTK3, LARGE1, RAB26, SLC47A1, RAB15, C12orf43, ZNF410, RNF34, DDA1, CENPN, CRYM, ALG11, TUBGCP2, SULF2, PDE4C, PRMT1, SUGP2, IGF1, SPHK2, SLC30A4, KBTBD6, NUDT15
Column: elife-70779-fig8-data2.xlsx-Raw_enrichment_results-Unnamed_679
Caption: of the adjusted p-value of each term. See also Figure 8—source data 1 and **Figure 8—source data 2**  Enrichment results of the genes in the consensus module (colored ‘turquoise’)

Genes (261): ARMCX1, ZNF563, PGBD4, C1GALT1C1, CACNG5, HLCS, MBTPS1, GJD2, PLEKHA5, KCNH6, GPRASP2, SLC2A13, DIAPH2, TMEM74B, HIF1AN, HSD11B2, THAP11, AZU1, ARL14EP, FLYWCH1, H2AJ, C17orf107, BMERB1, SPATA2L, SLC1A6, CABIN1, PCNT, SNAP29, HNRNPL, NUDT4, CCDC34, SLC32A1, SORD, TMEM25, MESP1, KREMEN2, CALM1, RAB6A, HAPLN4, RHOF, DGKH, FAM219B, IGFL4, ZNF473, SHROOM2, RND1, CIAPIN1, HSP90B1, ZGLP1, PIP4K2B, SRRM4, UTP14C, PLD6, MAP3K9, AP2B1, MANSC1, C19orf73, DUT, HS3ST2, NDN, ARNT2, P2RX6, RUNDC1, WSB2, CHRM4, ZFTA, PUS1, IRGQ, STS, CASKIN1, SLC22A17, KCNB1, VN1R1, REPS2, SMIM17, MAPK3, XYLT2, UPB1, LRRC37B, GALR1, SENP3, UBE2Z, TDRD12, LSM14B, ZKSCAN2, DENR, UBXN6, SYS1, ZDHHC24, REX1BD, SEC23B, AP5S1, MED26, SCAMP5, CFAP20, PCBP3, SEZ6, PANX2, P2RX5, ZNF285, SCARF2, PRMT8, BIRC2, HECTD4, TOX4, RMC1, ARMC6, KCNN1, DBP, GALR2, GRK2, USP51, PDXP, RACGAP1, AKAP10, PRDM10, USP22, RASD2, GTPBP3, SLC9A5, C10orf88, PHOSPHO1, ZNF653, ZDHHC13, CTU2, EEF2K, CARMIL2, RPAIN, VSTM5, CHAMP1, RASL10B, TOX2, SMARCA4, ZNF774, NAPA, CALML3, POLR2E, GATD3, HPS6, SULF2, PTPRM, ZNF468, CPT1C, KBTBD3, KIF5A, ITPKA, SNPH, SLC25A22, CAMKK2, KNDC1, ERCC6, ADPRM, SULT2B1, MPP2, TMEM186, ASPHD2, UBE2G1, GLG1, PANX1, DNAJA4, CNTNAP1, KRT8, CBX5, LANCL3, TLE5, DACT3, HAS1, CENPV, M6PR, KRT86, KLHL33, NOB1, DHRS11, ZSCAN1, MSANTD4, NBR1, TMEM121B, CACNG3, GRIN2B, MAPK8IP1, ENOX1, TMEM200C, RMI2, CMTM4, ATP1A3, SPRED3, GAL3ST3, GPHN, FNDC3A, GDI1, GNPNAT1, RPS6KA5, TLE6, LONP2, BLCAP, ALG8, CBLN4, CLP1, RAB40A, ZNF667, POLR3F, SLC39A6, DENND5B, FAM161B, INTS5, COX10, KRT18, SYN3, RGS6, CSNK2A2, SSBP4, UNC13A, MMP17, MPPE1, ZSWIM3, ERCC2, SCARB1, ARMCX2, CKAP5, PDZD9, MAP2K5, ATP6V0C, MEIS3, WDR88, RAP1GAP2, TOM1L2, VPS35, YJEFN3, MADD, REM2, VAPB, CLSTN3, KLF16, NDEL1, RAB37, KBTBD7, DMKN, ACR, CYP46A1, PDZD7, GNAS, PLEKHA1, YWHAH, CMIP, ZNF66, TUBB4A, SEH1L, OCRL, PIP5K1C, SGSM2, DNAJC28, PDE4A, ADISSP, FBXO33, IDH3A, CALY, ST8SIA5, ALOX15, CBX6, RPA1, DACT1
Column: elife-70779-fig8-data2.xlsx-Raw_enrichment_results-Unnamed_680
Caption: of the adjusted p-value of each term. See also Figure 8—source data 1 and **Figure 8—source data 2**  Enrichment results of the genes in the consensus module (colored ‘turquoise’)

Genes (258): FADS6, PLCXD1, GID4, NXPH3, ARHGAP44, JPH4, TTC7B, CHRNA5, SNRPN, LASP1, CA7, RAB12, PPME1, CCL3, AP2A1, SPRYD3, CSTPP1, BEX5, DDX28, SEMA4G, PIP4P1, MESP2, GPR83, LTK, MED9, ARMCX3, SLC12A5, FUT1, SLC6A4, CDADC1, NNAT, GCAT, MOCOS, PKMYT1, CDKN3, RASL10B, COPS2, SUDS3, RTN4RL1, PHOSPHO1, CELF1, ZNF223, SHROOM2, ARCN1, TTC3, MRPL42, TIPE1, SIPA1L1, PROSER3, PPP2R1A, PIGT, B4GALNT1, SGSM1, TMEM191C, CDT1, MAP1S, FKBP11, POLR3E, FDX2, TMC2, REX1BD, PSTK, MATK, UBQLN2, BORCS5, PRMT5, SFXN3, NHS, CIT, ORC6, N4BP1, CSNK1G2, PNMA8C, GALNT9, SNN, TNFSF9, METTL15, SPNS2, SPRN, AMN1, GRIA3, EEF2K, KLHL22, RBM23, PDGFD, FKBP1A, SHANK3, RFPL2, EML1, ZNF714, TNPO2, LRRK2, SHF, LRRC36, ARL4D, GDE1, CAMKK1, PANX1, PLD6, MNT, CELF5, PDPK1, RPH3A, CTSF, DGKZ, ZNF181, ZNF845, PIP4K2C, GRIK5, DBP, COL6A1, CNMD, TADA2A, USP22, CCDC88C, MN1, ANKRD13D, SCAMP5, OGDHL, ACTR5, KRT81, ZSCAN18, GSG1L, RNMT, PTPRM, R3HDM4, IL17RA, ZDHHC5, TMEM38A, SPINDOC, SYNGR1, PANK2, G6PC3, PMM2, SLC8A2, UBL4A, CEMIP, UTP14A, CACNG4, PPFIA3, SLC2A14, CBARP, PPRC1, HSDL1, BCL7A, KCNC3, PITPNM3, ASIC1, ZNF470, AKAP11, CCDC47, ECSIT, GLT8D2, CDKN2D, TM6SF2, ZNF229, UNC45A, FANCA, H4C16, ULK1, SKOR1, AP2A2, P2RX6, EDN3, PARP11, NECAB2, KBTBD3, RNF34, KCNB1, PIK3R2, RINL, NOS2, RAB9B, GINS3, AFG3L2, CMAS, ABCB9, PEX26, XK, TLE5, SLC25A42, RNF157, DNAJC24, KRT18, TIMM8A, POLR2C, SLC27A2, APLP2, PDE1B, ADAT1, USP35, P2RX5, ZNF541, PACS1, ABCC1, EIF2S1, PGP, VWA8, MPP3, AURKA, SSTR3, ANKRD16, DAAM1, SLC12A6, ATP6V0D1, ZNF48, HS3ST3B1, SS18L1, FOSB, DCAF4, FXR2, IL34, STRN4, RYR1, LBHD1, WBP11, GNAS, RNF24, KLHL26, LRP3, UNC13A, GLTPD2, FAM24B, PSMD11, NELL1, MSL3, AIRE, EPN3, ANKRD29, AMBRA1, MYH10, HDHD2, CILP2, LRFN5, PTGIS, TMED3, BRI3BP, KCNG2, ZNF549, PTGES3L, RAB3D, PARP2, TUBGCP2, GART, PEG3, COQ6, USP31, FBXO22, AASDHPPT, SLC24A3, TOM1, SERP2, PARD6A, GABARAPL1, CDIN1, ZKSCAN2, AKAP8, FITM2
Column: elife-70779-fig8-data2.xlsx-Raw_enrichment_results-Unnamed_681
Caption: of the adjusted p-value of each term. See also Figure 8—source data 1 and **Figure 8—source data 2**  Enrichment results of the genes in the consensus module (colored ‘turquoise’)

Paper: PMC9005191 (part 68 of 167)
